Paper: PMC8283811 (part 3 of 4)
Source: Rummagene, which extracts columns of genes from supplementary tables. Genes are given as human symbols even where the study used another organism, and not in the table's order.

Column: Table_1.xlsx-A5SS_MATS_JC-geneSymbol
Caption: of alternative splicing in T24 U11-KI and T24 U11-KO cell lines are presented in **Supplementary Materials**  Click here for additional data file
Genes (2434): AACS AADAT AAMP AASS ABCA5 ABCB8 ABCC3 ABCC4 ABCD4 ABHD11 ABHD14A-ACY1 ABHD17A ABHD3 ABR ABTB1 ACAA1 ACAA2 ACAD9 ACER3 ACO1 ACO2 ACOX1 ACP2 ACSF2 ACSF3 ACTL6A ACTR1B ACTR6 ACY1 ADAM11 ADAM15 ADAM19 ADAMTS10 ADAMTS13 ADAMTS6 ADAMTS7 ADAMTSL5 ADAR ADARB1 ADCY6 ADCY9 ADD1 ADGRA3 ADGRB2 ADGRG1 ADGRV1 ADH5 ADISSP ADNP2 ADPRM ADSL AFDN AFG2B AFMID AFTPH AGK AGPAT1 AHRR AIRIM AKAP8L AKR1A1 AKR1B1 AKT2 AKTIP ALDH16A1 ALDH18A1 ALDH3B1 ALDH7A1 ALDOA ALG13 ALG6 ALG9 ALKBH6 ALMS1 ALPK1 ALS2CL AMDHD2 AMZ2 ANAPC11 ANAPC15 ANAPC4 ANAPC5 ANGPT1 ANKHD1 ANKRD12 ANKRD13B ANKRD17 ANKRD36 ANKRD42 ANKRD54 ANKZF1 ANXA1 ANXA2 ANXA4 ANXA5 AOC2 AP1G1 AP1G2 AP1S3 AP3S2 AP4B1 AP4M1 APAF1 APBA2 APEH APEX1 APLP2 APRT APTX AQR ARAP3 AREL1 ARF1 ARFGAP2 ARFIP1 ARHGAP11A ARHGAP22 ARHGAP26 ARHGAP27 ARHGDIA ARHGEF40 ARHGEF9 ARID4A ARIH1 ARIH2 ARL16 ARL6IP1 ARL6IP4 ARMC10 ARMCX4 ARMCX5-GPRASP2 ARPC1B ARRB2 ASAH1 ASAP3 ASB9 ASCC1 ASCC2 ASIC1 ASL ASPSCR1 ATAD2 ATAD2B ATF7 ATG13 ATG16L1 ATG2A ATG4C ATG4D ATG9A ATOSA ATP11B ATP13A1 ATP13A2 ATP2C1 ATP5F1A ATP5MC1 ATP5MG ATP5PO ATP6AP1 ATP6V0E2 ATP6V1B1 ATP7A ATP8B3 ATPSCKMT ATXN2 ATXN2L AUP1 AURKA AURKB B4GALT3 B4GALT4 BABAM1 BACC1 BACE1 BACE2 BAG6 BAIAP2 BANP BAX BAZ2A BBS2 BBX BCAP31 BCAR1 BCAS3 BCL2L1 BCL2L11 BCL2L12 BCL3 BCL9 BCLAF3 BCORL1 BCR BCS1L BDH2 BDNF BECN1 BEND7 BICD1 BIRC2 BIRC5 BKGD BLMH BLOC1S6 BLTP1 BLTP2 BLVRB BMP1 BOLA2-SMG1P6 BPHL BPTF BRAF BRAT1 BRCA1 BRD8 BRF1 BRMS1 BRPF1 BRSK1 BRWD1 BSCL2 BTAF1 BTF3 BTN2A2 BUB1B BUD13 BUD23 BZW1 BZW2 C12orf43 C12orf57 C14orf93 C18orf21 C18orf54 C19orf47 C1orf35 C5orf22 C6orf136 C8orf76 C9orf78 CABIN1 CABYR CACTIN CALCOCO2 CALD1 CALM3 CAMK2D CAMK2G CAND1 CANX CAPG CAPN1 CAPN10 CAPN2 CAPRIN2 CAPS CARD19 CARD8 CARF CARS1 CARS2 CASK CASP3 CASP8 CASP8AP2 CAST CATSPER1 CBLB CBX1 CCDC125 CCDC136 CCDC14 CCDC150 CCDC159 CCDC191 CCDC24 CCDC57 CCDC66 CCDC7 CCDC78 CCDC82 CCDC88A CCDC90B CCDC91 CCHCR1 CCNB1IP1 CCNC CCNDBP1 CCNG1 CCNL1 CCNL2 CCNQ CCNT2 CD109 CD151 CD163L1 CD274 CD44 CD46 CD79A CD99L2 CDAN1 CDC16 CDC25C CDC37 CDC42SE1 CDC42SE2 CDCA5 CDK10 CDK11A CDK11B CDK16 CDK17 CDK20 CDK5RAP2 CDK5RAP3 CDK7 CDKN1C CDKN2AIP CDPF1 CDS2 CDT1 CENATAC CENPC CENPH CENPK CENPL CENPN CENPT CENPW CENPX CEP120 CEP131 CEP152 CEP164 CEP170 CEP295 CEP41 CEP78 CEP83 CEP95 CERS2 CERS5 CERT1 CES2 CETN3 CFAP20DC CFAP410 CFAP69 CFL2 CGRRF1 CHCHD7 CHD1L CHD2 CHD3 CHD4 CHD8 CHD9 CHEK1 CHEK2 CHIC2 CHID1 CHLSN CHMP1A CHMP4A CHTF18 CIAO3 CIAPIN1 CIC CINP CIRBP CIT CIZ1 CKAP2L CLASRP CLCN5 CLCN7 CLDN12 CLDND1 CLEC16A CLEC2D CLIP1 CLIP2 CLIP4 CLK3 CLK4 CLN3 CLN6 CLN8 CLPTM1 CLPTM1L CLPX CLSTN1 CLSTN3 CLTC CLTCL1 CMTR1 CNBP CNDP2 CNN2 CNOT1 CNOT12 CNOT2 CNOT4 CNOT6 CNOT8 CNPPD1 CNTNAP3 CNTROB COA1 COCH COL27A1 COMMD10 COMMD2 COMMD4 COMMD6 COP1 COPG1 COPG2 COPS3 COPS5 COPS6 COQ6 COQ7 COQ8B CORO1A CORO7 COX4I1 COX7A2 COX7C CPEB2 CPEB3 CPM CPNE1 CPS1 CPSF1 CPSF3 CPSF7 CPT2 CRACR2A CREB3L4 CRELD1 CRK CS CSAD CSDE1 CSF3 CSNK1G2 CSPG5 CSPP1 CSRP1 CSTF1 CTBP1 CTDSP2 CTIF CTNNB1 CTNND1 CTPS1 CTSA CTSB CTSD CTSL CUL2 CUL4A CUL7 CUL9 CUTA CWC25 CXXC1 CYB561 CYB5A CYB5R5 CYBC1 CYLD CYP27B1 CYREN CYRIB DAB2 DAG1 DALRD3 DAP3 DAPK2 DAXX DBF4 DBN1 DBNDD2 DBNL DCAF1 DCAF11 DCTD DCTN1 DCTN2 DCUN1D1 DCUN1D4 DCXR DDB2 DDX17 DDX19A DDX27 DDX39B DDX3X DDX41 DDX46 DDX47 DDX5 DDX51 DDX52 DDX54 DDX56 DECR1 DECR2 DEDD DEDD2 DEF8 DENND10 DENND2B DENND4A DENND4B DENND5A DENND6B DEPDC5 DET1 DFFB DGKA DGKH DGLUCY DHPS DHRS12 DHRS13 DHX29 DHX37 DIMT1 DIS3L2 DISC1 DLG1 DLG4 DLGAP4 DLK2 DLST DMAC2 DMAC2L DMKN DMPK DNA2 DNAAF11 DNAAF3 DNAH14 DNAJA4 DNAJB2 DNAJC11 DNAJC16 DNAJC17 DNAJC19 DNAJC24 DNASE1 DNHD1 DNMT1 DNTTIP1 DOC2A DOCK5 DOCK7 DOCK8 DPAGT1 DPF1 DPH1 DPH2 DPH7 DPM1 DPP3 DPP7 DPY30 DRAP1 DRC9 DRG2 DRP2 DSN1 DST DTYMK DUS1L DUS3L DUS4L DVL1 DVL2 DVL3 DYNC1H1 DYNC2I1 DZIP3 E2F4 E2F8 E4F1 ECHDC1 ECHDC2 ECI1 ECM1 ECSIT ECT2 EDA EDC4 EEF1AKMT2 EEF1AKMT3 EEF1D EEF1G EEF2K EEF2KMT EFEMP1 EFEMP2 EFHC1 EFR3A EFTUD2 EGFLAM EGLN2 EHBP1 EHMT1 EHMT2 EIF1AD EIF2B5 EIF2D EIF3F EIF3G EIF3K EIF4A1 EIF4B EIF4ENIF1 EIF4G1 EIF4G2 EIF5 EIF6 ELAC2 ELMO2 ELMOD3 ELOVL1 ELOVL7 ELP4 ELP5 ELP6 EMC1 EMC4 EME1 EML2 EMP3 ENGASE ENSA ENTPD4 ENTPD5 ENTR1 ENY2 EOGT EOLA1 EOLA2 EPB41 EPB41L2 EPN2 EPS15L1 EPS8L2 ERAL1 ERAP2 ERBB2 ERBIN ERC1 ERCC3 ERCC8 ERGIC2 ERMAP ESAM ESPL1 ETF1 ETFRF1 EVA1C EVPL EWSR1 EXD3 EXO1 EXOC3 EXOG EXOSC1 EXOSC10 EXOSC2 EXOSC9 EZH1 EZH2 FAABTP FAAP100 FAAP20 FADS3 FAHD2A FAHD2B FAM114A2 FAM133B FAM149B1 FAM171A2 FAM185A FAM193A FAM193B FAM219A FAM219B FAM221A FAM227A FAM50A FAM53C FAM81A FAM86B1 FAM91A1 FANCA FANCI FANCL FAR1 FARSA FASTK FASTKD4 FAT1 FBF1 FBL FBLIM1 FBXL12 FBXL19 FBXL2 FBXL3 FBXL6 FBXO27 FBXO38 FBXW2 FBXW5 FCF1 FCGRT FCSK FDX2 FDXR FECH FERMT1 FGFR1 FGFR4 FHIP1B FHIP2B FIBP FIGNL1 FIP1L1 FKBP10 FKBP1B FKRP FLACC1 FLAD1 FLII FLNB FLOT1 FLOT2 FMNL1 FNDC3A FNTA FNTB FOCAD FOXN3 FPGS FPGT FRMD5 FRMD6 FSD1 FTSJ1 FTSJ3 FUZ FXR2 FXYD5 FZR1 GAA GABPB1 GADD45B GALE GALT GANAB GAPDH GAPVD1 GARNL3 GART GATD1 GBP3 GCDH GCFC2 GCNT2 GDAP1 GEMIN2 GET1 GGA1 GGA2 GGCX GIGYF2 GIT1 GIT2 GLOD4 GLTP GMFB GMIP GMPPA GMPR2 GNAS GNB2 GNB3 GNL3 GNPAT GNPDA1 GOLGA1 GOLGA3 GOLGB1 GON4L GORASP1 GORASP2 GOSR1 GOSR2 GOT2 GPAT4 GPI GPN3 GPR107 GPR108 GPRASP3 GPS1 GRHL1 GRHPR GRINA GRK2 GRN GSDMD GSKIP GSS GSTCD GSTK1 GSTZ1 GTF2B GTF2H1 GTF2H2C GTF3C1 GTF3C4 GUK1 GUSB GYG1 HACL2 HADH HADHA HAGHL HAP1 HARS1 HAUS1 HAUS4 HAUS7 HAX1 HCLS1 HDAC10 HDAC6 HDAC7 HDAC9 HDGF HDHD2 HDLBP HEATR6 HECTD1 HECTD3 HECTD4 HEMK1 HERC1 HERPUD2 HEXA HEXD HEY1 HIPK1 HLA-A HLCS HM13 HMBS HMCN1 HMG20A HMGA1 HMGN1 HMGN2 HMGN3 HMOX2 HNRNPA1 HNRNPC HNRNPH1 HNRNPH3 HNRNPLL HNRNPM HNRNPU HOOK2 HP1BP3 HPCAL1 HPS1 HPS4 HPS5 HSCB HSD17B10 HSD17B4 HSD17B7 HSD3B7 HSF1 HSF2BP HSF4 HSPA9 HSPD1 HTR7 HTRA2 HUS1 HUWE1 HYI HYOU1 IBTK IDH3A IDH3B IDH3G IDUA IFI16 IFI27L1 IFI35 IFI44 IFI6 IFT22 IFT52 IFT56 IFT80 IFT81 IFTAP IKBKB IKZF2 IL17RC IL17RD IL1B IL32 IL4I1 IL6ST IL7 ILF2 ILKAP IMMP1L IMMT IMP4 IMPA2 IMPDH1 INCENP ING4 ING5 INIP INO80E INPP4A INPP4B INPP5B INPP5J INPP5K INTS1 INTS11 INTS14 INTS2 INTS6L INTS7 IP6K2 IPO4 IQCB1 IQCJ-SCHIP1 IRAK4 IREB2 IRF2 IRF2BP2 IRF3 IRF5 IRF9 ISOC1 IST1 ISY1 ITCH ITFG1 ITFG2 ITGA3 ITGB1 ITGB1BP1 ITPA ITPR1 ITSN1 IVD IZUMO4 JADE2 JKAMP JMJD7-PLA2G4B JMJD8 JPT1 JPT2 JTB KANK2 KANSL2 KAT2A KAT6A KAT6B KBTBD2 KCNK2 KCTD9 KDM2A KDM5C KDM6A KDM8 KHDRBS1 KHSRP KIAA0513 KIAA0586 KIAA1191 KIAA1671 KIF21A KIF22 KIF2A KIFC3 KIZ KLC1 KLF7 KLHDC2 KLHDC4 KLHDC8B KLHL17 KLHL24 KLHL36 KMT2A KMT2C KNSTRN KPNA6 KRABD3 KRABD4 KREMEN1 KRI1 KRIT1 KRT7 KRT8 KTN1 L2HGDH LAMTOR4 LARP1 LARP7 LARS1 LAT2 LCLAT1 LCMT1 LDAH LETMD1 LGALS3BP LGMN LIAS LIG1 LIME1 LIN37 LIN54 LINS1 LLGL1 LMF1 LMLN LNPK LONP1 LPCAT3 LRCH3 LRRC28 LRRC49 LRRK1 LRSAM1 LRTOMT LSM1 LSS LTBP4 LTK LYN LYSMD4 LZTR1 MAD2L2 MADD MAEA MAGIX MAN1B1 MAN2A2 MAN2C1 MAP2K6 MAP3K12 MAP3K20 MAP3K3 MAP3K4 MAP3K9 MAP4 MAP4K4 MAPK12 MAPK3 MAPK8IP3 MAPKAP1 MAPKAPK5 MAPKBP1 MAPRE3 MAT2B MATCAP1 MATR3 MAU2 MBD1 MBD4 MBD5 MCCC2 MCM4 MCM7 MCM8 MCMBP MCOLN3 MCRIP2 MDGA1 MDH1B MDH2 MDK MDM2 MDP1 MECOM MECR MED12 MED15 MED22 MED23 MEF2B MEN1 MERTK METTL17 METTL23 METTL26 METTL3 METTL4 METTL8 MFF MFSD11 MFSD2A MGA MGAT4B MGLL MGME1 MGST1 MIA2 MIB2 MICAL2 MICALL1 MICALL2 MID1 MID2 MIER1 MIGA1 MIGA2 MIIP MINDY2 MINK1 MITD1 MITF MKNK1 MLF2 MLH1 MLKL MLX MMP11 MMS19 MOB4 MOK MON2 MORC2 MOV10 MPHOSPH6 MPHOSPH9 MPI MPP1 MPP2 MPPE1 MPRIP MPV17 MRE11 MRI1 MRNIP MRPL11 MRPL2 MRPL21 MRPL24 MRPL28 MRPL38 MRPL42 MRPL43 MRPL52 MRPL55 MRPL9 MRPS11 MRPS2 MRPS23 MRRF MRTFA MRTFB MSH5 MSH6 MST1 MSTO1 MT1X MTA1 MTA3 MTARC1 MTCH1 MTERF1 MTERF4 MTF2 MTG1 MTG2 MTHFSD MTIF2 MTMR2 MTO1 MTRES1 MTRF1L MTRR MTX1 MUS81 MUTYH MVD MX1 MXI1 MYB MYCBP2 MYL5 MYL6 MYL6B MYL7 MYO10 MYO18A MYO19 MYO9A MYO9B MZF1 N4BP2L2 NAA10 NAA16 NAA38 NAA40 NAA50 NAA60 NAB1 NABP1 NACA NADK NADSYN1 NAE1 NAGPA NALCN NAP1L1 NAPA NAPRT NARF NAT9 NBPF26 NBPF3 NBPF9 NCAPG NCBP2 NCBP3 NCDN NCEH1 NCK1 NCKAP1 NCKIPSD NCOA3 NCOR1 NCOR2 NDRG4 NDUFA10 NDUFA13 NDUFA3 NDUFAF6 NDUFAF7 NDUFB10 NDUFS1 NDUFS5 NDUFS7 NDUFS8 NDUFV1 NDUFV2 NECAB3 NECAP1 NECAP2 NEDD1 NEDD4L NEIL2 NEK11 NEK3 NELFCD NELFE NEMP1 NETO2 NEURL4 NF2 NFAT5 NFATC1 NFE2L1 NFE2L2 NFIB NFKBIL1 NFRKB NFS1 NFU1 NGLY1 NHEJ1 NICN1 NIT2 NKAPD1 NKIRAS1 NLE1 NLN NLRC5 NLRP1 NMD3 NME3 NME4 NME6 NME7 NMRAL1 NOAZFP NOB1 NOC2L NOL3 NOL6 NOL8 NOLC1 NOP2 NOP53 NOP56 NOSIP NPAS2 NPEPL1 NPEPPS NPHP1 NPHP3 NPIPA1 NPIPB3 NPIPB4 NPIPB5 NPLOC4 NPRL2 NR1H2 NR3C1 NR3C2 NRM NRP1 NRP2 NRXN3 NSD1 NSD2 NSD3 NSMCE2 NSUN4 NT5C NT5C3B NT5DC2 NT5M NTAN1 NTMT1 NUB1 NUBP2 NUCB1 NUCB2 NUDT1 NUDT12 NUDT16L1 NUDT17 NUDT22 NUDT4 NUMA1 NUP35 NUP50 NUP62 NUP98 NVL NXPE3 OBSL1 OCIAD1 ODF2 OGFOD1 OGFOD2 OGFOD3 OPA1 OPN3 OS9 OSBPL1A OSBPL2 OSBPL3 OSBPL5 OSGEP OSGEPL1 OTUB1 OTUD5 OTULIN P4HA2 P4HB P4HTM PABPC1 PABPC4 PACRGL PACS2 PAFAH1B1 PAK4 PAN2 PANK2 PARD3 PARD3B PARK7 PARL PARP1 PARP10 PARP14 PARP2 PARP6 PARP9 PARPBP PASK PAX6 PAX8 PAXBP1 PAXIP1 PAXX PBK PBRM1 PBX4 PCBP2 PCBP4 PCCB PCGF2 PCID2 PCK2 PCM1 PCMT1 PCMTD1 PCNT PCNX4 PCTP PCYT2 PDCD2L PDCD6 PDE4DIP PDGFRB PDLIM2 PDXDC1 PDXK PDZD4 PEA15 PEAR1 PELP1 PER3 PES1 PEX1 PEX10 PEX5 PFDN5 PFKFB4 PFKL PFKM PFN2 PGAP2 PGAP3 PGGHG PGM3 PHACTR4 PHB1 PHC1 PHC2 PHC3 PHF1 PHF5A PHGDH PHKA2 PHKG2 PHLDB1 PHOSPHO2 PHPT1 PHRF1 PHYH PI4KA PIAS3 PIDD1 PIGA PIGG PIGH PIGN PIGQ PIGT PIGU PIH1D1 PILRB PIMREG PIN1 PITRM1 PKM PKMYT1 PLAU PLCD1 PLCD3 PLD2 PLD3 PLEC PLEKHB2 PLEKHG3 PLEKHH2 PLEKHH3 PLEKHM1 PLEKHM2 PLIN3 PLK3 PLK4 PLOD3 PLPBP PLPP5 PLPPR2 PLRG1 PLSCR3 PLXNB1 PLXNB2 PLXND1 PMFBP1 PML PMPCB PNISR PNKP PNP PNPLA2 PNPLA4 PNPLA6 PNPLA8 PNPO PNPT1 POFUT2 POGLUT1 POLD1 POLD3 POLE3 POLG POLI POLL POLM POLR1C POLR2E POLR2F POLR2G POLR2I POLR2J3 POLR3C POLR3H POMT1 POMT2 PON2 POP4 POP5 POPDC3 PPA2 PPFIA1 PPFIBP1 PPIA PPIE PPIF PPIH PPM1K PPME1 PPOX PPP1CC PPP1R12A PPP1R37 PPP1R7 PPP1R9A PPP2CB PPP2R2A PPP2R2D PPP2R3C PPP4C PPP4R3A PPP6R3 PPT1 PQBP1 PRC1 PRDM10 PRDX1 PREB PRKAG1 PRKCSH PRKD2 PRKG2 PRKRA PRMT1 PRMT5 PRMT7 PROSER3 PRP4K PRPF31 PRPF38A PRPS2 PRPSAP2 PRRC2C PSEN1 PSMA4 PSMA6 PSMA7 PSMC3 PSMC3IP PSMC6 PSMD1 PSMD11 PSMD4 PSMD6 PSMD8 PSMD9 PSME1 PSME2 PSME3 PSPH PSRC1 PTBP3 PTCD2 PTGES2 PTGES3 PTGS1 PTK2 PTK2B PTK7 PTMA PTOV1 PTPA PTPN13 PTPN18 PTPN4 PTPRE PTPRF PTPRU PUM1 PUS7 PUS7L PVR PYROXD1 PYROXD2 QPRT QTRT1 QTRT2 R3HDM1 R3HDM4 RAB15 RAB34 RAB3IP RAB5IF RAB7A RABGAP1 RABGAP1L RABGGTA RABGGTB RABL2B RABL6 RACGAP1 RACK1 RAD50 RAD51 RAD51AP1 RAD51C RAD52 RAD9A RAI14 RALB RALGAPA1 RALGDS RALGPS1 RALY RAN RANBP3 RAP1B RAP1GDS1 RAPGEF2 RASA4 RB1CC1 RBBP5 RBCK1 RBIS RBM10 RBM3 RBM4 RBM41 RBM5 RBM8A RBMS1 RBMS2 RCAN3 RCC1 RCHY1 RCN1 RDH11 RDH13 RECQL RECQL4 RELA RELL2 REPS1 RERE RETSAT REX1BD RFC2 RFC5 RFNG RFX5 RGL2 RGP1 RHBDF1 RHEBL1 RHNO1 RHOC RHOT2 RIMS1 RINT1 RIOK3 RIPOR1 RLIG1 RMND1 RMND5B RMP64 RNASEK RNASET2 RNF123 RNF126 RNF13 RNF145 RNF146 RNF167 RNF170 RNF185 RNF187 RNF19A RNF214 RNF215 RNF220 RNF25 RNF31 RNF38 RNPEP RNPS1 RO60 ROBO3 ROCK2 ROGDI RPAIN RPE RPGR RPL10 RPL10A RPL12 RPL13 RPL13A RPL17 RPL18A RPL21 RPL28 RPL3 RPL30 RPL31 RPL35A RPL41 RPL6 RPL7A RPL7L1 RPLP0 RPP21 RPP25L RPP30 RPS11 RPS12 RPS15A RPS16 RPS19 RPS2 RPS25 RPS26 RPS3 RPS3A RPS6KA4 RPS6KB2 RPS6KL1 RPS8 RPSA RPUSD1 RPUSD3 RRAS2 RREB1 RRM1 RRP1 RRP8 RSAD1 RSKR RSL24D1 RSRC1 RSRC2 RTF2 RTN2 RUSC1 RUSF1 RWDD2B RWDD3 SACM1L SAFB2 SALL4 SAMD9L SART3 SASH1 SAT2 SCAMP3 SCAP SCAPER SCARB1 SCARB2 SCART1 SCN3A SCN8A SCN9A SCNN1A SCO1 SCRN2 SDHB SDHC SDR39U1 SEC11C SEC14L2 SEC31A SEC61G SELENOF SELENOH SELENOW SEMA4B SEMA4G SEPTIN10 SERF2 SERGEF SERPINB8 SESTD1 SETD2 SETD6 SETDB1 SF1 SFSWAP SFXN2 SGCB SGCE SGO1 SH2B1 SH2D5 SH3BP2 SH3D19 SH3GL1 SH3GLB1 SH3RF2 SH3TC2 SH3YL1 SHISA5 SHKBP1 SHMT2 SHPRH SHROOM1 SIGIRR SIGMAR1 SIRT2 SIRT3 SIRT6 SKIC2 SKIL SKP1 SLC11A2 SLC12A4 SLC12A6 SLC12A7 SLC17A9 SLC22A17 SLC25A1 SLC25A14 SLC25A19 SLC25A22 SLC25A3 SLC25A35 SLC25A37 SLC25A38 SLC25A39 SLC26A6 SLC29A1 SLC2A4RG SLC2A6 SLC33A1 SLC35A2 SLC35B1 SLC35H1 SLC36A4 SLC37A4 SLC38A9 SLC39A11 SLC39A13 SLC41A3 SLC44A2 SLC4A7 SLC50A1 SLC52A2 SLC5A6 SLC6A9 SLC75A1 SLC7A6 SLC8B1 SLC9A6 SLFN11 SLIRP SLTM SLU7 SLX9 SMARCA1 SMARCA2 SMARCA4 SMARCAL1 SMARCB1 SMARCC2 SMARCD2 SMARCD3 SMARCE1 SMC4 SMC6 SMG1 SMG7 SMG9 SMIM29 SMIM7 SMPD1 SMPD4 SMUG1 SNAP23 SND1 SNF8 SNRNP70 SNRPA SNRPD3 SNRPN SNX11 SNX14 SNX15 SNX17 SNX21 SNX25 SORBS3 SOX5 SP100 SPACA6 SPAG4 SPAG5 SPAG8 SPATA20 SPATA7 SPC24 SPDL1 SPECC1 SPEF2 SPEG SPG7 SPHK1 SPIDR SPIN3 SPINT1 SPOCD1 SPRED3 SPSB3 SPTAN1 SREBF1 SREK1 SRP14 SRRM1 SRSF1 SRSF2 SRSF5 SRSF7 SS18 SS18L1 SSBP4 SSH3 SSNA1 SSR2 SSR3 SSX2IP ST3GAL3 ST3GAL4 ST6GALNAC6 ST7 STARD10 STARD3 STARD4 STARD7 STARD9 STAT2 STAT3 STAT6 STING1 STK11IP STK16 STK25 STK36 STK38L STK40 STOX1 STPG1 STRADA STRN4 STT3A STUB1 STX10 STX16 STX4 STX5 STXBP2 SUCLG1 SUMF2 SUMO3 SUN2 SUOX SUPT7L SURF2 SUV39H2 SVIL SYNGR1 SYNJ2 SYTL2 SYVN1 SZT2 TACC1 TACC2 TADA2A TAF1 TAF15 TAF1D TAF6 TAF9B TALDO1 TANC2 TANGO2 TARBP2 TARDBP TASP1 TATDN1 TAX1BP1 TBC1D7 TBC1D8 TBCB TBCD TBCE TBCK TBL2 TBL3 TBXAS1 TCEAL1 TCEAL3 TCEAL4 TCF25 TCF3 TCF4 TCF7 TCF7L2 TCIRG1 TCTN1 TCTN2 TDP1 TDRKH TEAD2 TECPR1 TECR TENT5A TEX9 TFDP1 TFG TFRC TGFB1I1 THAP5 THAP9 THBS3 THBS4 THNSL1 THOC1 THOC2 THOC5 THOC6 THOC7 THOP1 THRB TIA1 TIMELESS TIMM50 TINAGL1 TIRAP TJAP1 TLE1 TLE3 TLL1 TM2D3 TM6SF1 TM7SF2 TM9SF1 TMBIM4 TMBIM6 TMCO6 TMEM106C TMEM126A TMEM126B TMEM128 TMEM134 TMEM147 TMEM150A TMEM161A TMEM161B TMEM168 TMEM175 TMEM177 TMEM208 TMEM218 TMEM230 TMEM245 TMEM254 TMEM255B TMEM258 TMEM33 TMEM52 TMEM67 TMEM68 TMEM9 TMEM94 TMEM98 TMF1 TMTC1 TMTC3 TMTC4 TMUB2 TMX1 TMX3 TNFAIP2 TNFRSF10B TNIP1 TNNT1 TNRC18 TNRC6C TNS2 TOM1 TOP3A TOP3B TOP6BL TOX4 TP53I13 TP53I3 TPM1 TPP1 TPP2 TPRKB TRA2A TRAF4 TRAIP TRAPPC11 TRAPPC14 TRAPPC2 TRAPPC4 TRAPPC6A TRAPPC6B TRERF1 TRIM16 TRIM23 TRIM24 TRIM3 TRIM45 TRIM7 TRIO TRIT1 TRMT1 TRMT10B TRMT11 TRMT2B TRMT6 TRNT1 TROAP TRPM4 TRPM7 TRPT1 TRRAP TSC1 TSC2 TSEN15 TSEN34 TSG101 TSLIG1 TSN TSPAN17 TSR1 TSTD2 TTC1 TTC14 TTC19 TTC23 TTC31 TTC5 TTC8 TTF2 TTI1 TTLL13 TTLL3 TTLL4 TTPAL TUBG1 TUBGCP4 TUBGCP6 TVP23B TVP23C TWNK TXNDC17 TXNDC9 TXNRD1 TXNRD2 TYW5 U2AF1 U2AF1L4 U2AF2 U2SURP UBAP2L UBE2H UBE2I UBE2J2 UBE2N UBE2T UBE2V1 UBE2Z UBE3A UBE3B UBE3D UBE4A UBL5 UBN1 UBQLN1 UBR1 UBR3 UBTF UBXN1 UBXN6 UBXN8 UFD1 UFM1 UFSP2 UHMK1 UIMC1 ULK3 UMPS UNC45A UNKL UPF1 UPP1 UPRT UQCC1 UQCRH UROD USB1 USF1 USP13 USP19 USP21 USP32 USP34 USP37 USP4 USP43 USP48 USP5 USP53 USP54 USP7 USP8 USP9X UTP4 VAMP4 VAMP7 VARS1 VARS2 VCF2 VCL VCPKMT VEGFA VEZT VIM VMA12 VMO1 VPS28 VPS29 VPS50 VPS53 VRK3 VSTM1 WAC WASHC4 WASHC5 WBP1 WBP2 WDR18 WDR19 WDR26 WDR31 WDR35 WDR4 WDR41 WDR45 WDR46 WDR47 WDR53 WDR73 WDR74 WDR83 WDR90 WDR91 WHR1 WIPF2 WIPI2 WNK1 WT1 WWC1 WWC2 XBP1 XPNPEP1 XPO1 XPO5 XPOT XRRA1 YAP1 YBEY YBX3 YDJC YIF1B YIPF3 YJU2B YPEL5 YTHDF2 YWHAE YY1AP1 ZBED11 ZBTB35 ZBTB44 ZC3H11A ZC3H14 ZC3H18 ZC3H7A ZC3HAV1 ZCCHC17 ZCRB1 ZCWPW1 ZDHHC13 ZDHHC14 ZDHHC16 ZDHHC3 ZDHHC4 ZFAND1 ZFAND2B ZFP90 ZFPL1 ZFYVE19 ZFYVE27 ZGPAT ZHX3 ZKSCAN8 ZMAT2 ZMYM1 ZMYM3 ZMYM5 ZMYND15 ZMYND8 ZNF101 ZNF148 ZNF160 ZNF180 ZNF195 ZNF202 ZNF207 ZNF227 ZNF230 ZNF232 ZNF24 ZNF266 ZNF276 ZNF280D ZNF283 ZNF3 ZNF30 ZNF302 ZNF33A ZNF34 ZNF341 ZNF35 ZNF354B ZNF37A ZNF383 ZNF384 ZNF398 ZNF41 ZNF410 ZNF415 ZNF446 ZNF461 ZNF527 ZNF528 ZNF544 ZNF550 ZNF552 ZNF558 ZNF559 ZNF559-ZNF177 ZNF561 ZNF585B ZNF592 ZNF596 ZNF598 ZNF610 ZNF613 ZNF621 ZNF641 ZNF649 ZNF652 ZNF653 ZNF664 ZNF669 ZNF688 ZNF692 ZNF695 ZNF7 ZNF707 ZNF740 ZNF75D ZNF79 ZNF791 ZNF821 ZNF827 ZNF839 ZNF846 ZNG1F ZNHIT1 ZRANB3 ZSCAN25 ZSCAN26 ZSCAN5A ZSCAN9 ZSWIM8 ZWINT ZXDC ZZEF1

Column: Table_1.xlsx-RI_MATS_JC-GeneID
Caption: of alternative splicing in T24 U11-KI and T24 U11-KO cell lines are presented in **Supplementary Materials**  Click here for additional data file
Genes (1881): AAAS AACS AAMP AASS ABCA2 ABCA7 ABCB6 ABCB8 ABCC10 ABCC5 ABCD4 ABCF3 ABHD11 ABHD14A-ACY1 ABHD14B ABHD16A ABL2 ABTB1 ACAA1 ACAD11 ACAD8 ACAD9 ACADVL ACBD4 ACCS ACD ACP2 ACP6 ACTB ACTG1 ACTR10 ACTR1B ACTR3 ACY1 ADA ADAM32 ADAMTS7 ADARB1 ADCK5 ADCY6 ADD1 ADGRE5 ADM AFTPH AHCY AKAP8L AKNA AKR1B1 AKT1 AKT2 ALAD ALDH16A1 ALDH3A2 ALKBH6 ALPK1 ALS2CL AMBRA1 AMD1 AMDHD2 AMT ANAPC5 ANK3 ANKHD1-EIF4EBP3 ANKRD11 ANKRD13B ANKRD13D ANKRD28 ANKRD36B ANKRD52 ANKRD54 ANKS3 ANKZF1 ANO9 ANXA4 ANXA5 ANXA6 AP1G1 AP1G2 AP3D1 AP5Z1 APBB1 APBB3 APC2 APEH APEX1 APOL3 AQR ARAP1 ARAP3 ARF1 ARF5 ARFRP1 ARHGAP21 ARHGAP23 ARHGAP26 ARHGAP27 ARHGAP32 ARHGAP4 ARHGAP45 ARHGDIA ARHGEF1 ARHGEF40 ARID5A ARL16 ARL6IP4 ARL8A ARMC10 ARPC3 ARRDC1 ARRDC2 ASAH1 ASCC2 ASL ASPSCR1 ASTE1 ASXL1 ATAD3B ATAT1 ATF3 ATG13 ATG16L1 ATG16L2 ATG4B ATG4D ATG9A ATP11A ATP13A1 ATP13A2 ATP2A3 ATP5F1D ATP5MC1 ATP6AP2 ATP6V0B ATPAF2 ATRIP ATRX ATXN2L AUP1 AXIN1 B2M B4GALNT1 B4GALNT4 B4GALT3 B9D1 BAP1 BAX BAZ2A BBS1 BBS2 BCKDHA BCKDK BCL2L11 BCLAF1 BCS1L BDH2 BECN1 BHLHE40 BIRC2 BIRC5 BLTP2 BLVRB BMAL1 BMI1 BPHL BRAF BRAT1 BRD2 BRF1 BRMS1 BRPF1 BSDC1 BTBD3 BTF3 BTN3A1 BTN3A2 BTN3A3 BUD23 C14orf93 C1D C1orf159 C1orf174 C1orf35 C21orf58 C2CD2L C8orf58 C9orf72 CACNB3 CAD CALCOCO1 CALM3 CANT1 CAPG CAPN1 CAPN10 CAPN2 CAPRIN2 CARD19 CARD8 CARM1 CARS1 CARS2 CASKIN2 CASP1 CASP2 CATSPER2 CBS CC2D1B CCDC125 CCDC14 CCDC150 CCDC157 CCDC159 CCDC180 CCDC24 CCDC28B CCDC57 CCDC78 CCDC82 CCDC88A CCDC90B CCDC9B CCHCR1 CCNB2 CCNDBP1 CCNK CCNL2 CCPG1 CCS CCT8 CD151 CD164 CD274 CD276 CD46 CD55 CD9 CDC23 CDC37 CDC40 CDC42SE1 CDC45 CDCA2 CDCA3 CDCA5 CDCA7 CDIPT CDK10 CDK11A CDK16 CDK2 CDK20 CDK4 CDK5RAP3 CELSR3 CENATAC CENPT CENPV CENPX CEP131 CEP164 CEP170 CEP192 CEP83 CERS2 CERS4 CERT1 CFAP119 CFAP20 CFAP298 CFAP410 CFAP69 CHCHD5 CHD2 CHD4 CHD6 CHD8 CHD9 CHID1 CHKB CHMP2A CHTF18 CHTOP CIAO1 CIAO3 CIRBP CIZ1 CKAP2L CLCN2 CLCN3 CLCN7 CLEC16A CLK1 CLK2 CLK3 CLK4 CLN3 CLPP CLPTM1L CLTCL1 CLU CLUH CNBP CNOT3 CNPPD1 CNST CNTROB COASY COCH COG4 COL1A1 COL6A3 COL7A1 COL9A3 COMMD3 COMMD4 COMMD7 COMTD1 COP1 COPG1 COPS3 COPS5 COPS6 COQ10A COQ6 COQ8A COQ8B COX4I1 CPLANE1 CPNE1 CPNE3 CPSF1 CPSF7 CPT1B CREB3 CREBZF CRELD1 CRIP2 CSK CSNK1D CSNK1G2 CSNK2A1 CSRP1 CSTPP1 CTC1 CTCF CTDNEP1 CTNNB1 CTPS1 CTSA CTU2 CUEDC1 CUL9 CUTA CWC15 CWC25 CXCL3 CYB5A CYB5D1 CYB5R1 CYB5R5 CYBA CYP4V2 CYTH2 DALRD3 DAP3 DAXX DBN1 DBNL DCAF11 DCAF13 DCAF15 DCTN1 DCTN2 DCUN1D4 DCXR DDAH2 DDB2 DDIT3 DDR1 DDX11 DDX17 DDX23 DDX24 DDX27 DDX39A DDX39B DDX3X DDX41 DDX46 DDX47 DDX5 DDX51 DDX52 DDX55 DECR2 DEDD DEF8 DENND2B DENND4B DENND4C DENND5A DENND6B DEPDC1 DERL2 DERL3 DET1 DGAT1 DGCR2 DGCR8 DGKA DGKZ DHPS DHRS1 DHRS13 DHRS2 DHRS4L2 DHX37 DHX38 DHX57 DHX8 DIABLO DKC1 DLG1 DMKN DMPK DMTN DNAH1 DNAJA3 DNAJB12 DNAJB2 DNAJC11 DNAJC2 DNAJC4 DNASE1 DNHD1 DNM1 DNMT1 DOCK6 DOCK8 DOCK9 DPAGT1 DPF1 DPH1 DPH7 DPM2 DPP3 DPP7 DPP9 DRAP1 DRC12 DRC3 DRC4 DRG2 DSN1 DUS1L DUS3L DVL1 DVL3 DYNC1H1 DYNC1I2 DYNC1LI1 DYNLL1 DZIP3 E2F4 E4F1 ECH1 ECHDC2 ECI2 ECM1 ECSIT EDC4 EED EEF1A1 EEF1D EEF2KMT EFEMP1 EFEMP2 EFNA1 EFTUD2 EGFL8 EGLN2 EHMT1 EIF1 EIF2A EIF2B4 EIF2B5 EIF3B EIF3D EIF3G EIF3M EIF4A1 EIF4A2 EIF4G1 EIF4G2 EIF5A EIF6 ELAC2 ELMO2 ELMOD3 ELOB ELOVL1 ELP5 EMD EME1 EME2 EMG1 EML2 EML3 ENDOV ENO2 ENOSF1 EOGT EPB41L2 EPN2 EPS8L2 ERBB2 ERCC2 ERCC3 ESYT1 ETHE1 ETV4 EWSR1 EXOC7 EXOSC10 EXOSC2 EXOSC8 EXOSC9 EZH2 F11R FADS3 FAHD2A FAHD2B FAM133B FAM135A FAM219B FAM241B FAM3A FAM50A FANCI FANK1 FARSA FASTK FBF1 FBL FBXL6 FBXO27 FBXO7 FBXO9 FBXW7 FCGRT FCHSD1 FCSK FDX2 FGFR1 FIBP FKBP2 FKRP FLAD1 FLII FLNA FLOT1 FMNL1 FN1 FRMD5 FSAF1 FSTL3 FTH1 FTSJ1 FTSJ3 FUS FXR1 FXYD5 FYCO1 FZD6 FZR1 G6PC3 GADD45B GAK GALE GALK1 GALT GAPDH GAS2L1 GATD1 GATD3 GBA1 GBGT1 GCA GCDH GCH1 GDI2 GET4 GFUS GGA2 GGA3 GGH GIGYF1 GIT1 GLG1 GLYCTK GLYR1 GMFG GMPPA GMPPB GNAS GNB2 GNB3 GNL3 GNPTG GOLGA2 GOLGA8B GON4L GORASP1 GOSR2 GPAA1 GPAT4 GPATCH2L GPATCH4 GPD2 GPS1 GPS2 GRHL1 GRINA GRK2 GRN GRSF1 GSAP GSDMB GSDMD GSS GSTK1 GSTP1 GSTZ1 GTF2F1 GTF2H2 GTF2H2C GTF2H4 GTF3C1 GTF3C2 GTPBP2 GTPBP3 GTPBP4 GUK1 H2AZ1 H3-3B HACL2 HADH HADHA HAGHL HARS1 HARS2 HAUS5 HAUS7 HAX1 HCFC1R1 HDAC1 HDAC10 HDAC3 HDAC6 HDAC7 HDGF HDLBP HECTD3 HELLS HERC5 HEXA HEXD HGS HID1 HIP1R HIRIP3 HK1 HLA-A HLA-C HLA-F HMBS HMG20B HMGA1 HMGN1 HMGN2 HMGXB3 HNRNPA1 HNRNPC HNRNPH1 HNRNPH3 HNRNPM HNRNPU HOOK2 HPS4 HRAS HSD17B4 HSDL1 HSF1 HSF4 HSP90B1 HSPA9 HSPE1 HSPG2 HSPH1 HTN3 HTRA2 HYOU1 IBTK IDH3A IDH3B IDH3G IDI1 IFFO1 IFI30 IFI44 IFRD2 IFT122 IFT140 IFT172 IFT22 IFT27 IFT43 IFT80 IFT88 IKBKB IL11RA IL12A IL17RC IL1B ILF2 ILF3 ILK ILKAP IMP4 IMPDH2 ING4 INO80E INPPL1 INTS11 INTS3 INTS8 INVS IPO4 IQCK IQGAP3 IRF3 IRF7 IRF9 ISCU ITFG2 ITGA3 ITGA5 ITGB1BP1 ITPRID2 ITSN1 ITSN2 IZUMO4 JAG1 JMJD7-PLA2G4B JMJD8 JTB JUP KATNB1 KAZN KCTD7 KDM2B KDM3A KDM5C KIF22 KIZ KLC2 KLHDC2 KLHDC4 KLHL21 KMT2D KRI1 KRIT1 KRT15 KRT18 KRT8 KRT80 KRTCAP2 KTN1 L3MBTL2 LAMB2 LAMP1 LARGE2 LARP1B LARP4B LAT LCOR LDAH LDLRAP1 LEMD2 LEMD3 LFNG LGALS1 LIG3 LIMD2 LIME1 LIMS2 LIN37 LLGL1 LLGL2 LMF2 LMLN LMNA LOC102724560 LOC102724594 LONP1 LPCAT3 LPCAT4 LRCH4 LRRC41 LSR LSS LTA4H LTBR LUC7L LYPLA2 LZTR1 MAD2L2 MAEA MAF1 MAGEA11 MAGED1 MAGOHB MAMDC4 MAN2A2 MAN2B1 MAN2C1 MANBA MANSC1 MAP2K2 MAP2K7 MAP3K12 MAP3K6 MAP3K7 MAP4K2 MAP7D1 MAPK12 MAPK8IP3 MAPKBP1 MARCHF6 MARS1 MAT2A MATR3 MAU2 MBD1 MBD6 MCAM MCM10 MCM3AP MCM7 MCM9 MCOLN1 MCRIP2 MCRS1 MDK MDP1 MECR MED12 MED13L MED15 MED17 MED22 MED23 MED8 MEGF6 MEN1 METTL17 METTL23 METTL25B METTL2B METTL3 METTL4 MFF MFN1 MFSD8 MGAT4B MIB2 MICAL1 MICAL2 MICALL2 MICU2 MIF4GD MIIP MINK1 MITD1 MKNK2 MKRN1 MLF2 MLKL MLST8 MLX MLXIP MMAB MMS19 MMS22L MOB2 MOCS2 MOGS MOK MORF4L1 MOSPD3 MOV10 MPDU1 MPDZ MPHOSPH8 MPPE1 MPV17 MRNIP MROH1 MROH6 MRPL2 MRPL20 MRPL28 MRPL4 MRPL52 MRPL55 MRPS18A MRPS22 MRRF MST1 MSTO1 MT1E MTA1 MTA2 MTCH1 MTF2 MTG1 MTMR11 MTO1 MTX1 MUS81 MUTYH MVD MX1 MXD3 MYBBP1A MYD88 MYL6 MYL6B MYO18A MYO9B MYRF MZF1 NAA10 NAA25 NAA40 NABP2 NACA NADSYN1 NAGA NAGK NAGPA NAPA NAPEPLD NAPRT NARF NARS1 NAT9 NBEAL2 NBPF14 NBPF26 NBPF9 NCAPD2 NCAPG2 NCK1 NCKAP5L NCKIPSD NCLN NCOR2 NDEL1 NDUFA10 NDUFAF7 NDUFB10 NDUFS2 NDUFS3 NDUFS7 NDUFV1 NECAB3 NECAP1 NECAP2 NEDD1 NEIL1 NEK8 NEK9 NELFCD NELFE NEMF NEURL4 NF1 NF2 NFE2L1 NFKBIA NFKBID NGDN NGLY1 NICN1 NIP7 NISCH NIT1 NIT2 NKAPD1 NKIRAS2 NKTR NLK NLRC5 NME3 NME4 NMRAL1 NMRK1 NOL11 NOL3 NOL8 NONO NOP16 NOP2 NOP53 NOP56 NOSIP NPC1 NPEPPS NPHP1 NPHP3 NPHP4 NPIPA1 NPRL2 NR1H2 NR1H3 NR2C1 NR2C2 NR2C2AP NRBP2 NSD1 NSMAF NSMCE1 NSMF NSUN5 NT5C NT5C3B NT5DC2 NUBP2 NUCB1 NUCLEOLIN NUDT17 NUDT22 NUDT5 NUDT8 NUMA1 NUP160 NUP54 NUP62 NUP85 NUP88 NXF1 OAZ1 OCEL1 OCIAD2 OGFOD2 OGG1 OGT ORC2 ORMDL1 OS9 OSBPL2 OSBPL7 OSCAR OSGEP OSGEPL1 OST4 OTUB1 OTUD5 OVGP1 OXA1L P2RX4 P3H1 P3H3 P4HA2 P4HTM PA2G4 PABIR3 PABPC1 PACS2 PAF1 PAN2 PAPOLG PARP1 PARP9 PAX6 PAXX PBXIP1 PCBP2 PCBP4 PCCB PCK2 PCNX2 PCSK7 PCYT1A PCYT2 PDCD2L PDCD6 PDE4DIP PDGFC PDHB PDLIM4 PDPR PDXDC1 PDZD11 PEAR1 PELP1 PEX1 PFAS PFDN5 PFKL PFKM PGAP1 PGAP2 PGAP3 PGGHG PHAF1 PHB2 PHF1 PHF12 PHF19 PHF20L1 PHGDH PHIP PHKG2 PHLDB1 PHPT1 PI4KA PIAS3 PICK1 PIDD1 PIGA PIGO PIGS PIGT PIGV PIH1D1 PILRB PIN1 PINK1 PIP4P1 PIP5KL1 PISD PITPNM1 PITRM1 PKD1 PKD2 PKN1 PLD2 PLD3 PLEKHA1 PLEKHG3 PLEKHG5 PLEKHH2 PLEKHJ1 PLEKHM2 PLEKHN1 PLK2 PLK3 PLOD3 PLPBP PLPP5 PLSCR1 PLSCR3 PLXNB1 PLXNB2 PLXNB3 PMFBP1 PML PMM1 PNISR PNKP PNP PNPLA6 PNPO PNPT1 PODXL POFUT2 POGZ POLD1 POLE3 POLG POLK POLM POLR1C POLR2G POLR2I POLR3C POLR3GL POMGNT1 POMT1 POMT2 POMZP3 POP5 POR PORCN POT1 POU5F1 PPFIA3 PPIA PPIE PPIL2 PPM1F PPM1M PPME1 PPOX PPP1CA PPP1R12A PPP1R12C PPP1R16A PPP1R35 PPP2R1B PPP2R3B PPP4C PPP5C PQBP1 PRC1 PREB PREX1 PRIM1 PRKAG1 PRKCSH PRMT2 PRMT5 PROSER3 PRP4K PRPF31 PRPF39 PRPF40B PRR11 PRR14 PRR5 PRRC2A PSMA1 PSMA4 PSMB10 PSMB4 PSMB8 PSMC3IP PSMC4 PSMC5 PSMD11 PSMD12 PSMD13 PSMD2 PSMD4 PSMD8 PSME1 PSME2 PSRC1 PTBP1 PTCD3 PTCH1 PTGES2 PTK7 PTMA PTPN18 PTPN21 PTPRF PTPRS PTTG1 PWWP3A PXDN PYCR1 PYCR2 QARS1 QRICH1 QTRT1 R3HCC1 RAB15 RAB24 RAB26 RAB34 RAB3IP RAB4B RABGGTA RABGGTB RABL6 RACK1 RAD17 RAD23A RAD51D RAD52 RAD54L2 RALGAPA1 RALGDS RAN RANBP1 RANBP3 RANGRF RAPGEF3 RASSF4 RASSF7 RAVER1 RBBP7 RBCK1 RBM25 RBM3 RBM39 RBM45 RBM5 RBM6 RBM8A RBMX RC3H2 RCHY1 REC8 RECQL RELA RELB RELL2 REPS1 RETREG2 REV1 REX1BD RFC5 RFNG RGL2 RGL3 RGP1 RGS12 RGS4 RHBDF1 RHBDF2 RHOC RHOT2 RINL RIOK1 RIOK3 RIPOR1 RLIG1 RMC1 RMND5B RMP64 RNASEH2A RNASEH2C RNF123 RNF126 RNF167 RNF181 RNF207 RNF213 RNF214 RNF215 RNF220 RNF40 RNF44 RNH1 RNPEPL1 ROBO3 ROMO1 RPAIN RPAP1 RPL10 RPL10A RPL11 RPL12 RPL13 RPL13A RPL14 RPL15 RPL17 RPL18 RPL18A RPL19 RPL23 RPL28 RPL3 RPL30 RPL31 RPL37A RPL38 RPL4 RPL7A RPL8 RPL9 RPLP0 RPLP1 RPP21 RPP30 RPRD1A RPS10 RPS11 RPS15 RPS15A RPS16 RPS17 RPS18 RPS2 RPS20 RPS21 RPS26 RPS27 RPS27A RPS27L RPS28 RPS3 RPS4X RPS6KB1 RPS6KB2 RPS6KL1 RPS7 RPSA RRAS RREB1 RRM2 RRP12 RRP8 RSKR RSRC2 RSRP1 RTF2 RTTN RUFY1 RUSC1 RUVBL2 RWDD2B S100A13 SAFB SAMD4A SAMD9L SAMHD1 SAP30BP SARM1 SART1 SASS6 SAT2 SBF1 SBNO2 SCAMP2 SCARB1 SCARB2 SCHIP1 SCLY SCN1B SCRIB SCYL1 SEC13 SEC14L1 SEC14L2 SEC24C SEC31B SELENOS SEPTIN5 SEPTIN7 SERAC1 SERHL2 SETD4 SETD5 SETD6 SETMAR SF1 SF3A2 SF3B1 SFI1 SFT2D1 SGCE SGK1 SGSM2 SGSM3 SH2D3A SH3BP2 SH3TC2 SHFL SHISA5 SHKBP1 SHMT2 SIDT2 SIGMAR1 SIPA1L1 SIRT2 SIRT6 SIRT7 SKIC2 SKIC3 SKIL SLAIN2 SLC10A3 SLC12A4 SLC16A3 SLC17A9 SLC25A1 SLC25A11 SLC25A3 SLC25A37 SLC25A39 SLC26A6 SLC27A1 SLC29A1 SLC2A11 SLC2A4RG SLC2A6 SLC33A1 SLC33A2 SLC35A5 SLC35B1 SLC35H1 SLC38A7 SLC39A9 SLC3A2 SLC41A3 SLC44A2 SLC4A2 SLC52A2 SLC5A6 SLC6A9 SLC75A1 SLU7 SMARCA1 SMARCB1 SMARCC2 SMARCD3 SMARCE1 SMC4 SMPD4 SMTN SMYD2 SNAP23 SNRNP25 SNRNP48 SNRPA1 SNRPE SNX16 SNX17 SNX21 SNX27 SORBS3 SPACA6 SPAG4 SPAG5 SPATA20 SPATA7 SPEG SPG7 SPHK1 SPIN3 SPINT2 SPOCD1 SPSB3 SPTAN1 SRA1 SREBF1 SREK1 SRP14 SRRM1 SRRM2 SRSF1 SRSF4 SRSF5 SRSF7 SSB SSBP4 SSH3 SSR2 SSR4 SSRP1 SSX2IP ST3GAL1 ST7L STARD3 STARD3NL STARD9 STAT2 STAT5B STAT6 STIL STING1 STK11 STK16 STK40 STMN1 STOML2 STRADA STRIP1 STRN4 STUB1 STX10 STX16 STX18 STX4 STXBP2 SUGP2 SUN1 SUN2 SUOX SUPT7L SYMPK SYNE1 SYNE2 SYVN1 SZT2 TAB3 TACO1 TAF15 TAF1C TAF1D TAF6 TAF9B TAFAZZIN TANC1 TAPBPL TARDBP TATDN1 TBC1D10A TBCA TBCE TBK1 TBL3 TCEA2 TCEAL4 TCF25 TCF3 TCF4 TCIRG1 TCOF1 TDG TECR TEDC2 TEPSIN TERF2 TFAP2A TFAP4 TFPI TGFB1I1 TGFBI THADA THAP7 THBS1 THOC1 THOC6 TIAL1 TIMCC TIMELESS TIMM17B TIMM21 TINAGL1 TINF2 TJAP1 TKFC TLCD3A TM4SF1 TM7SF2 TMC6 TMED9 TMEM106A TMEM107 TMEM116 TMEM120A TMEM138 TMEM141 TMEM147 TMEM150A TMEM161A TMEM175 TMEM191B TMEM191C TMEM208 TMEM218 TMEM222 TMEM234 TMEM25 TMEM259 TMEM33 TMEM52 TMEM80 TMEM94 TMEM98 TMTC4 TMUB2 TMX2 TNFAIP2 TNFRSF10B TNFRSF25 TNK1 TNRC6A TNS1 TNS2 TNS3 TONSL TOP3B TOPBP1 TOX4 TP53 TPCN1 TPM1 TPM2 TPM3 TPP1 TPR TPRN TRA2A TRABD TRAF4 TRAF5 TRAPPC11 TRAPPC2L TRAPPC6B TRIM16 TRIM22 TRIM27 TRIM28 TRIM33 TRIM41 TRIM66 TRIP10 TRIP6 TRMT1 TRMT112 TRMT13 TRMT2B TRMT6 TRNAU1AP TRPM4 TRPM7 TRPT1 TSC1 TSC2 TSEN2 TSEN34 TSEN54 TSLIG2 TSLIG3C TSPAN1 TSPAN17 TSPAN31 TSPAN4 TSPYL2 TTC12 TTC14 TTC19 TTC23 TTC3 TTC31 TTC5 TTC8 TTLL3 TUBA1A TUBB6 TUBGCP4 TUBGCP6 TXNRD2 U2AF1 U2AF1L4 UAP1L1 UBA5 UBA52 UBE2D3 UBE2Q1 UBE2T UBE2V1 UBL5 UBQLN1 UBR1 UBXN1 UBXN11 UBXN4 UBXN6 UCK1 UCKL1 UFD1 UHMK1 ULK3 UNC119 UNC45A UNC50 UQCRC1 URM1 UROD USE1 USF2 USP11 USP14 USP15 USP16 USP34 USP39 USP42 USP5 VAMP1 VARS1 VCP VDAC2 VIM VMA12 VPS13B VPS13D VPS16 VPS26C VPS28 VPS37A VPS51 VPS52 WAC WBP1 WDR11 WDR12 WDR19 WDR24 WDR45 WDR46 WDR55 WDR6 WDR62 WDR70 WDR73 WDR74 WDR83 WDR90 WDTC1 WHR1 WRAP53 WRAP73 WWP2 XAB2 XBP1 XPNPEP1 XPO1 XPOT XRCC1 YBX3 YDJC YIF1A YIF1B YIPF3 YJU2B YWHAB ZBTB17 ZBTB35 ZC3H11A ZC3H14 ZC3H18 ZCCHC8 ZDHHC4 ZDHHC5 ZFAND1 ZFAND2B ZFC3H1 ZFP69B ZFPL1 ZFYVE19 ZFYVE26 ZGPAT ZKSCAN1 ZMIZ2 ZMYM2 ZMYM3 ZMYM5 ZNF12 ZNF160 ZNF181 ZNF226 ZNF232 ZNF248 ZNF266 ZNF276 ZNF3 ZNF311 ZNF317 ZNF333 ZNF34 ZNF383 ZNF419 ZNF438 ZNF446 ZNF517 ZNF593 ZNF598 ZNF653 ZNF655 ZNF692 ZNF7 ZNF76 ZNF789 ZNG1A ZNG1F ZSCAN31 ZSWIM7 ZSWIM8 ZWINT ZYX ZZZ3
